Source: Rummagene, which extracts columns of genes from supplementary tables. Genes are given as human symbols even where the study used another organism, and not in the table's order.

Genes (25): NCAM1, CD14, CD47, ATP1B3, PDCD1LG2, BTLA, CD27, CD7, KIT, CD19, CD4, NT5E, CD46, CD86, CD274, ENTPD1, FAS, CD69, PTPRC, CD33, IL7R, FASLG, ITGB3, IL3RA, CTLA4
Column: 41598_2018_28791_MOESM2_ESM.xlsx-Table_S2-Unnamed_2
Caption: cell populations, including immune cell subsets found in whole blood (Fig. 1B,C, see Table **S1**)  Table S1

Paper: PMC6050312
